Paper: PMC7346626
Gene lists read by software from the paper's tables and supplementary files (Rummagene). Names were converted to human gene symbols, whatever the organism studied; row order is not kept.

Column: 12860_2020_Article_295.nxml--Glmnet
Caption: the Glmnet and Random Forest models is shown in Fig. 3c. In addition, Table **2**  Top 15 Variable Importance obtained through Glmnet and Random Forest algorithm. In addition, we have compared these results with a classical analysis aproach for differential expression analysis with edgeR packageCDH3GLP2RVEGFAMUSKPKIBSCARA5PMEPA1FABP6RHEBIL6RNR3C2VIPEPB41L3GRIP2METTL7A
Genes (15): PKIB, RIMKLB, GLP2R, GLTP, FABP6, VEGFA, CITED2, EPB41L3, VIP, IL6R, NR3C2, TMT1A, SCARA5, CDH3, MUSK

Column: 12860_2020_Article_295.nxml--Random_Forest
Genes (15): MUSK, CDH3, SCARA5, NR3C2, EPB41L3, IL6R, VIP, VEGFA, GLP2R, GLTP, CITED2, PKIB, TMT1A, FABP6, HES5

Column: 12860_2020_Article_295.nxml--edgeR
Genes (15): EPB41L3, FABP6, PMEPA1, VEGFA, PKIB, GLP2R, GRIP2, RHEB, IL6R, NR3C2, VIP, SCARA5, CDH3, MUSK, TMT1A
